Source: Rummagene, which extracts columns of genes from supplementary tables. Genes are given as human symbols even where the study used another organism, and not in the table's order.

Genes (2308): ETNK1, HTR7, RTTN, FBP1, SUCLA2, CCDC71L, KIAA1614, PPP1R1C, STXBP5, KL, VRK2, NXN, VPS29, TAS2R30, TASOR2, ATP2C1, ZNF438, BBX, LIPM, CXCL6, H2AZ2, PRPS1L1, MACIR, ABI3BP, GAS2L3, TRIQK, MIS18BP1, SNRPF, TENT5C, WDR41, MRPL19, SMYD3, PJA2, UBE2D3, TSPYL6, WDSUB1, MEIS1, VIM, PDC, VAC14, USP53, SUMO4, RBFOX2, TMEM236, BAZ2B, UPP1, TPTE, CAMK2D, XRCC4, ERAP2, F13B, PPP2R3A, KLF3, KCNMB3, UBQLN1, TMEM232, PHIP, KLF4, PIGN, NMT1, ZDHHC20, ARL15, KMT2E, SAV1, RASGRP3, ZNF488, KLHL42, MMP13, KCNA4, KIAA0586, PCDH7, KLHL5, TSPYL5, LRRC72, C11orf87, PPP4R4, ASPN, LPAR6, DSEL, KCNJ13, FAM149B1, YWHAE, LMNTD1, TSPAN3, CHAC1, MED21, PTPRG, SLITRK1, TNPO1, SCG2, GLI3, MARCKS, CWC27, TFPI, KMT2C, IRS1, NAV3, SVEP1, TMCC1, SLC6A15, CSTF3, EXOSC6, FGF14, NALCN, MOCS2, DNAJC1, CCDC15, ZSWIM7, NREP, AGMO, ATF7IP, NUP42, TBCK, NDUFAF4, FNBP1L, HMGCS1, GADL1, WASHC3, MAGI3, ANXA5, VAV3, TOP2A, KCNE4, PTBP3, NEUROD1, ZZZ3, SHISAL2B, MERTK, PPIAL4D, CDC42BPB, USP24, CLASP2, C8orf76, CCDC81, GLCE, OMG, KCNA5, SUB1, ZNF233, ABCA13, FER, HPGD, AFG2A, RPP21, PDE5A, HLF, GLIPR1, EXOC2, FRMD5, AADAC, GALM, MGAT4A, CLEC14A, C4orf46, SMG1, MEMO1, CARD18, ZYG11A, ADGRA3, TMEFF2, NCR2, OMA1, SP140L, LRRC40, IFIT5, IL1R1, NAGA, TBX3, RRBP1, COPS2, EIF3D, TMEM26, SLC16A1, ERP44, MTMR2, CD2AP, C2CD3, DOCK9, SNX16, TMEM196, KCNJ16, ATP6V1E1, ABCC9, PPHLN1, RNF115, CHAC2, ZMYM4, MUSK, ST8SIA1, ACVR1C, MAMDC2, PCLO, ZNF860, RTCA, KLHL8, FAM241A, ASB17, FOXL1, CFL2, OTUD4, COL4A3, SNX27, HTR1B, TCF12, GORAB, STMN2, PRRC2C, EXOSC9, ENOX1, RPF1, CEP290, GMNC, GRID2, NR2C1, SLC24A2, LCOR, VPS41, HEMK2, PRSS23, PITRM1, LPAR3, TMEM65, IL6ST, RIC1, MYG1, EBF1, PSIP1, OR51B4, KLF12, DNHD1, LPIN1, CDKN2B, SEC11C, MNAT1, FHL2, TXK, LYRM1, GALNT5, MIPOL1, SELPLG, MRPL1, ATP6V1C1, SCFD1, UBE3D, LRBA, PHYHIPL, ATXN1, HYDIN, DGKE, MIOS, COL8A1, ADK, LATS2, TIPARP, EIF1B, PCGF5, BTBD3, YTHDF3, UBE2E3, POMZP3, FGF12, ZNF385D, DYNC2H1, CDH13, CALCRL, PRKD3, GREM1, DDR2, ANKEF1, CAST, OC90, QSOX1, CCDC39, SAMD13, ANGPTL2, CDH4, RABGAP1L, RABGGTB, PTPRQ, SEC61G, PSMD14, ACAA1, ZNF385B, DDIT4L, SPTLC2, DNAAF2, CFHR3, MPLKIP, ZCCHC7, VPS39, FIBIN, TTC23, TFB1M, KDM4C, TLE4, POPDC3, RFC1, SLC7A1, DDHD1, KRTAP4-12, AGBL3, NLK, MINPP1, PRDM5, HMGCL, TLL1, ADAM29, SNRNP27, DLG1, ZCCHC2, STXBP5L, SOX9, SMCO2, F2RL2, SLC60A2, MMP17, RBBP6, TGFBI, TEC, LTBP1, TNFSF4, C1GALT1, PTPN4, ACP3, VPS13C, ITSN2, PTCD2, IL37, MLNR, SSX2IP, TRAF3, NEMP2, PABPC1, LYSMD4, METTL15, COLEC12, NEGR1, RASSF8, ARSJ, SEMA3C, BRIP1, ENDOU, RBMS3, COMMD8, PLSCR2, MEX3B, GPR161, LPP, ATP6V1H, MBD2, DHRS11, IQGAP1, FAM124B, HCFC2, P3H2, MSTN, RAI14, COA5, PGM3, CD44, PEX3, LANCL2, PTPRM, TBX4, MYF6, CIP2A, PCNX4, PAQR3, E2F7, PBLD, ZFYVE9, GREM2, HELZ, CDKL1, ZSWIM2, MAN2A1, SLC25A17, MTX3, RUNX2, SHQ1, SAMD9L, HCAR2, IFIH1, CNOT4, CHD9, THBS4, HECTD2, GDAP2, SERP2, TANK, ZNF365, C1orf53, SYNC, GPR151, ADORA2B, NEIL2, ZNF311, WNT16, SLC44A1, GPM6A, GSDMC, CD96, OSMR, KBTBD6, CNOT7, MAD2L1, KRR1, VWC2L, OS9, SRPK2, ANGPTL3, NYAP2, MNS1, TMEM207, SEPSECS, C9orf40, EPAS1, USH2A, OGFRL1, TMED7, SEMA3E, CCR1, PIK3CA, THADA, MYOZ2, OTOL1, CIZ1, ZFP36L2, SMURF1, CD226, MAN1A2, STK3, NCKAP5, MTHFD2L, CAPZA1, FYB1, ZNF451, KPNB1, LHFPL6, TNIK, PARP4, SLC25A26, BMP3, P4HA2, WDFY2, BLID, LYZ, ST3GAL6, KCMF1, DRD3, HIPK3, NRG3, ZNF718, IGFBP3, TBCA, EGFLAM, ADAMTSL1, RIMS1, NCEH1, DEPDC1, GLRX2, RRP8, TP63, SMAD1, PMCH, LRTM2, SREK1, ALCAM, ROCK2, ZCCHC14, HERC4, SPEF2, ESD, TOX, LCLAT1, HAO1, FBXL3, IER3, BMPER, TSC22D2, DOCK4, IL17D, SPRY1, ARHGAP20, NOG, GPR25, MSRA, ALPK2, KCNU1, SUZ12, BIRC6, TMA16, HNRNPA3, PLCB1, KCNJ2, KCND2, TRIM51G, BAG2, SLMAP, SLF1, ASIP, SS18, BTD, UPK1B, WASL, ANK3, RAB38, LGALS3, SERP1, DLX2, UBE2D1, SGK1, ZNF260, RGPD2, TMCO2, DOK5, GDNF, SNTB1, SYTL2, ST7L, ZDHHC17, HAS2, BCKDHB, ATF7, TBC1D8, PEAK1, MED17, MIGA1, FHIP1A, KCTD3, SGO1, LAMC1, GATAD1, RYK, FNIP2, SPOPL, METTL21A, DOCK3, PMAIP1, HHEX, GSK3B, CSNK1G3, ARHGAP22, TANC1, AMIGO2, AP2S1, PLSCR4, MET, UBE2R2, METAP1D, FDPS, NRDE2, GPSM2, ZNF337, CCNT2, SELENOP, SLC5A3, NPSR1, SAMTOR, SUCNR1, ATP2B1, TTBK2, PRKCI, ZEB1, COL6A3, DPM1, MOCOS, TARS1, SUGCT, ZNF474, UBA5, LAMA2, ADGRF3, TMEM14C, RRAS2, PRNP, FBXL17, CBLB, KCTD9, BCL10, SLC22A2, COL21A1, KCNE3, SIK2, SERPINC1, PEX5L, MPDZ, CENPW, LMO7, ANKRD17, DDX21, SIK3, ZFP36L1, ADGRL4, CDK2AP2, ECPAS, SNX31, EXOC6B, PRTFDC1, KLF7, SAMD12, SLC39A10, RFX3, TSLP, ARHGAP21, SOBP, PRPF38A, CD200R1, AZIN1, FASLG, B4GALT4, TMEM60, ESM1, EPHA5, COLGALT2, PIGY, PRKACB, COL5A1, NAPG, PROM2, FBXO8, TGFBR3, TMOD3, IGF2BP2, IFNA14, CUL3, TES, USP25, SLC4A7, FOXP2, ATP8A2, TIAM2, ACTBL2, ANXA10, CFDP1, RGS5, MIA3, PKD2L2, CSNK1A1L, MYCBP2, ADGRL2, MECOM, TXNL1, TMEM144, ESR1, ZNF717, C5orf24, ESYT1, YTHDC2, RAB11A, DTWD1, PITX2, MYO1B, PCDH10, SPAG9, ARL9, DTNBP1, B3GALT2, RGMB, SLC10A4, FOXP1, SREK1IP1, FAM13A, RNF6, SEC24D, SDCCAG8, ZCCHC10, TNRC6A, PEX2, PTGFR, HERC1, ADRA1D, RERE, POLR1F, NOC3L, CEP112, FASTKD2, ARL6, ESR2, RREB1, USP33, TUT7, SRP14, ITGB3BP, FAM76B, RBM26, LRRC32, SHOC1, TAPT1, SLC44A3, POU1F1, TSPAN12, BACH1, VPS13B, KERA, KRTAP19-8, TRAM2, SCAF11, BBOF1, ATP23, RNF180, C1orf21, CCNDBP1, MROH9, KATNAL1, HS3ST3A1, RAB28, GPR149, PLK4, FOXB1, PIGF, TFPI2, DPYD, CYTIP, SERPINB7, MAP4K4, ARL4A, DENND1B, SAP30, ACBD6, FMOD, NUDT3, YAP1, GRIA2, TRIM59, SAXO2, GRM5, MTAP, RIF1, ZFP91, MCEE, ABCE1, DNAJC9, COA1, BICC1, MELTF, TBK1, CYYR1, ABHD10, SEMA4G, NDUFV3, RERGL, ARID2, PTPRK, STARD4, ZFHX4, FBXO38, SYCP1, MAPK10, SETD9, UHRF2, COBLL1, GULP1, AKT3, ANO3, APLP2, GNG10, PRTG, ZNF804A, CSGALNACT1, CDIN1, DNAJC5B, APP, FAM114A2, ETV1, MSRB3, PRKG1, ZNF703, CLIC4, CLDN16, TET2, ATF6, ARHGAP24, COL14A1, GPR22, TTC7B, HS3ST1, SGO2, NEK1, CNTN3, CARHSP1, BTBD7, DGKH, NMBR, SCN3A, FEM1C, AGGF1, ERC1, RGS22, N4BP2L1, MAP2, SERTAD2, KTN1, GLRB, ZIC4, COQ5, MAP3K2, FCGR1A, NR1I2, RBMS1, TAOK3, DDX52, FSD1L, GIN1, THSD4, TLK1, PHLDB2, SIRT1, EFCAB5, GNG2, KCNQ5, FUT8, FNDC3B, CDCA7L, XDH, PRSS3, CCNYL1, CH25H, LRIG3, NOAZFP, CTXN3, DCT, MAP3K1, ZNF654, PRKAA1, FNBP1, ZFPM2, EID1, CHRM2, RPRD2, CCDC14, PMP2, PIK3C3, THBS2, GAP43, EML4, NRP2, MSANTD2, TGFB3, ATAD2B, PREP, EIF3H, IL12A, KHDRBS3, CTU1, LIPN, C1orf226, NBAS, RIN2, ADAMTS1, CENPL, GABRB1, SKIC3, KCNK2, DIS3, DUSP22, BCAS3, CRLS1, STK17B, VMP1, EEIG2, AASS, L3MBTL3, MAPK1IP1L, BOC, BCL2, NLGN1, TLE1, INIP, PURG, INPP4B, PPARG, TXNDC16, OSTN, SH2D1B, TRAK1, UBN2, IL15, VCAN, TMEM61, COL15A1, VAPA, RAP1GDS1, LEKR1, EPHA4, SLC35F5, ITPR2, TAB2, ZSWIM6, PAWR, RUBCNL, IFTAP, CAVIN4, HSPA13, ACER3, RSRC1, TUBGCP5, FN1, NRXN1, EMCN, PRKAR2B, FANCL, LRIG1, TCF7L1, BLZF1, SCCPDH, MED6, RSPO3, PLD1, ANKIB1, NAALADL2, GRIN2A, C1orf105, GCNT1, FBXL4, CDC42BPA, CREM, TAS2R1, TSC22D1, FBXW11, IL7, SPRED2, KIF3A, RCHY1, RBM33, OSGIN2, ECI2, SLC7A11, ZC2HC1A, DYNAP, FAP, SUV39H2, ANTXR2, RAP2B, CDKAL1, PDE4B, DNER, TWIST1, TENT2, WDFY3, BRMS1L, MTREX, ABCA12, RRM2B, CCNL1, PDZRN3, ELMOD2, TRAF3IP2, PTX3, MRPL42, LSM6, DST, RGS17, CEP170, ZNF366, CSNK1A1, IFNGR1, BDNF, DDX60, FARS2, CAPS2, TSHB, SERPINE2, ADAMTS5, CEP44, BMP5, FAM229B, ZNF397, RNF152, CBLL2, GNG12, SH3RF1, RRP15, NR1D2, LNPEP, RAD51B, PTPRO, PRMT6, C7orf25, CORO6, SPECC1L, SEMA5A, EXOC6, THEMIS, SHC4, PAX6, QTMAN, P4HA1, ETS1, LCE1A, HHAT, SLC12A2, ATP13A3, GYG1, SIM1, C18orf54, SLC9B1, EHBP1, PPP2R5A, TBC1D5, CPED1, VPS50, CD55, MDM2, LMAN1, USP14, ADTRP, PRG4, PCCA, TCEA1, MYL12B, ZUP1, CLNK, LONP2, IRF2BP2, KBTBD3, ELF2, MTBP, MACF1, SORCS3, KIAA1586, SLC41A2, ABI2, ATP5F1C, CCDC85A, NRXN3, TMEM174, FEN1, CERT1, FGF20, ALKAL1, SMARCA2, NEFM, RAD51AP2, MAD1L1, EPB41L2, ARHGEF28, TAF1A, FBN2, SYCP3, MTRR, ANKS1B, ROBO1, TMEM62, ZFR, WNT5A, MED30, NRBF2, YLPM1, LIPK, ULK4, GPBP1, URI1, TRIM36, AFF1, KCNRG, POLR2M, NOX3, CCDC102B, SCN9A, HNRNPK, KCNAB1, RIOK2, TRPM3, ARHGEF12, NEK10, LRRK1, ST8SIA4, KBTBD8, MKKS, CLDN18, CRISPLD2, COX7A2L, CRIPT, RPA3, SATB1, CAVIN2, ELAC1, RNF146, NSMAF, GJA1, LPAR1, STARD6, MRPS10, HBP1, XRN2, VWDE, ZDHHC21, RPL22L1, MAB21L1, PLCB4, TRMT1L, COL3A1, TXNRD3, NCKAP1, ZFYVE16, NPHP1, UHMK1, PUM2, PKD2, RPS6KC1, NPR3, LEMD3, DCAF17, NACA2, ASPH, DYNC1I2, BBS10, HNF4G, FSIP1, C8orf48, ENKUR, HYLS1, RASA2, PRELID2, ESCO1, CD83, RNLS, TFAM, RHEB, TMEM171, APLF, OR52E2, PDE7B, EFHC1, TBX2, CNTLN, PGM1, SERPINB8, TNFSF18, RGS18, EDN1, COLEC10, MCHR2, GOLGB1, MTHFS, LRGUK, ATRN, NDUFAF2, PSPC1, XXYLT1, TICAM2, AKAP13, SETDB2, CSRP2, NEDD1, TMEM131, ATM, DENND1A, VWA8, DIP2B, METTL21C, CPSF2, CAMK4, ARMH4, GNG4, TP53BP2, CENPC, ADRB2, LARP1B, RFPL4B, ANP32E, GTF2B, PRKRA, LRRN3, NIPAL4, SOCS5, STPG4, SPRY4, PTBP2, PIP4K2A, PNO1, GALNTL6, FBN1, SCOC, DENND11, BUB1, UBA6, LRATD1, ARL5A, DERA, RHOB, ODF2L, WDR70, ERGIC1, TMPRSS5, TNS3, CCDC112, SBF2, PROX2, FAF1, ORC5, MCM8, NFATC1, CDK14, CHSY1, RFESD, SNX13, CNOT6L, ENPP2, SESN1, UPP2, SERAC1, GLS, CEP162, SAMM50, ACVR1, UBE2V2, PRICKLE2, SCAPER, NFKB1, NIPBL, CEP85L, JAK2, RAB8B, ALMS1, ZBTB20, CEACAM8, ITSN1, ARHGAP26, RTKN2, TEX9, PSMG2, SLC8A1, MED31, ZBTB9, POM121L2, PHLDA1, GPR87, SDC2, FH, MED13L, KCNMB4, ACTL7B, SCLT1, ATP6V1G3, NCOA2, CWC15, ERAP1, EMSY, EIF5A2, CKAP2L, ANXA7, NR4A1, HELLS, ADGRG6, ZNF407, VAMP4, ARMC8, POU5F2, EIF4G3, NABP1, CGRRF1, LRMDA, GIPC2, HACL1, FLACC1, ARMC2, DHRS12, ORMDL1, VCF1, PPFIA2, FIP1L1, HDAC9, PMFBP1, SNX4, SRP9, JARID2, B3GAT2, OXCT1, HSD17B12, GRHPR, KLF6, IFI44, NFIL3, SAMD5, GALR1, COL11A1, FBLN1, NPAS3, ADNP, OTUD1, HSPD1, RPS12, SPP1, GNA14, EID2B, HPS3, RPL10L, EFNA5, WNK1, EVI2B, PKIB, PHF3, DAB2, COPB1, LTN1, SPARCL1, ITGB1, OLFML2B, AOX1, MTX2, SLC10A7, ADAM17, RTN4, MBNL1, EIF2A, NT5C2, CCL24, CALML4, ZNF716, SCYL3, GRIA4, SERPINB2, EVI2A, PRRC2B, CHN1, ATL1, NBPF9, EVL, SLC26A5, MANF, TENT5A, PARD3, SPATA16, SNRK, TBL1XR1, CXCL8, SLC14A2, FOCAD, SPTLC3, ZMYM2, CFAP91, CCDC150, B9D2, TMPRSS11D, KIDINS220, COL5A2, UBLCP1, TMEM168, DMP1, ZNF92, EYA3, TMEM33, OR52B4, DNAH5, FGL2, TMCO5A, ZNF214, ATG7, FCHSD2, BLTP3B, LYPD1, BEND6, GMDS, CD36, LIN7A, ALDH1A2, FUBP1, PRPF18, UBXN2B, AADACL2, TGFBR2, GPC6, AIMP1, KICS2, XPO1, KLF5, GALNT1, RIPK2, CYB561, SPIRE1, PLEKHA5, PTEN, EVA1A, EXOSC8, CA8, PSMA5, KIAA1328, PRRX1, PCCB, POSTN, EOMES, FSHR, GPATCH2L, DCLK2, ASZ1, UBL3, ZC3H12C, CCDC25, AMN1, RAB31, PGRMC2, GOLIM4, INTS7, ARHGAP18, APOBEC4, STAC, MAB21L2, RASSF9, SLCO3A1, TMEM45A, KPNA1, CAMTA1, IL1RAP, BDH2, RAPGEF6, PODXL, MMS22L, MALT1, PERP, ETAA1, CPEB3, GPR39, DDX10, DHCR24, DNAJC14, MRC2, MDH1, PPP1R12B, CTSO, ULBP2, SSPN, XIRP2, TANC2, PRR16, DCK, ST14, IMMP2L, TMEM120B, SLCO6A1, GPD2, OTOGL, IBTK, TMED7-TICAM2, DKK2, HHIP, ADGRG1, PPM1H, COMMD6, COL12A1, OMD, SPRED1, TCF4, PYGL, CXCL10, KCTD19, HNRNPLL, DNAJC15, TRPC1, NOTCH2, ITGA7, GARIN2, PKP4, BBOX1, NRG1, MMP16, SUCO, CREBBP, SLC38A2, BNC2, MEOX2, HNRNPF, PRPF39, ATG5, CASD1, PDGFRA, POLE4, ARHGAP29, HNRNPU, DDX60L, ABCD3, AGO3, IRS2, RNF169, CDS1, EREG, ARHGAP32, AK9, NDUFS4, OR52N4, STAM2, PIGK, ADGRB3, REV3L, ODAD2, PPP3CC, FHOD3, BTBD10, PRKCE, FAM193A, THY1, PALLD, RASAL2, FAM117B, GSX2, LXN, ZCCHC9, DCBLD2, EIF3M, SPRY2, NOL7, TBC1D9, TMX3, ERGIC2, SNX19, MCC, KIAA0825, FAM228A, CSMD3, BATF3, SMC5, MSR1, SRGAP1, DYM, CACNA2D1, LRRTM1, SRSF11, CCDC68, SGCZ, BBS12, TRPC7, SLC4A4, THBS1, GOLPH3, CD109, CCDC6, HMGB2, STARD13, SEMA3A, LIMK1, PRPH, TNFRSF11A, LRRC28, INHBA, VEGFC, TTC29, ARID4A, SDC3, FOXG1, RIMS2, ADAMTS12, LOXL2, OSBPL6, RAPH1, ST6GAL2, MAST2, SLTM, SLC16A12, RHOBTB2, RAB18, FMN2, YTHDF2, NAA38, RAB3GAP1, IPO8, NR3C1, SCMH1, STH, TBC1D14, RGS1, C3orf49, PPP1R3C, ARAP2, SLC38A6, LRRTM2, EYS, RDH14, TBC1D4, PLPPR4, RAD54B, CDKN2C, PDGFC, CHCHD6, PRCP, INSM2, ATP5MC3, DLC1, SNTN, SYCP2, POU2F1, GAS2L1, DTNB, ADAMTS3, USP32, COP1, SMYD2, PTPRZ1, STT3B, CDCA2, SP3, MME, MPP7, MYB, SENP6, PCNX1, RUNX1, GPR21, HMGA2, WASHC4, EXT1, CIMIP6, LARS2, RAB27B, PSAT1, VEPH1, INTS13, KRCC1, PHLPP1, IPCEF1, THNSL1, WNT2B, NECTIN3, OGDH, HAPLN1, INTS8, RAB14, DCAF4L2, EN1, ABCG2, SRRM1, STAB2, XPR1, RELT, IFI16, MOB1A, ZFAND6, ATP1B3, LIPC, CRB1, ASAH2, BCL6, SLC24A5, ARHGAP12, ANKRD50, ACOT12, ZNF106, IPO9, FRA10AC1, LEAP2, C2CD5, DNM3, SATB2, LUZP1, TXNDC8, PROS1, LSMEM1, CENPF, CFH, LUC7L3, RC3H1, DYNC1H1, KCNJ8, C2orf66, NEDD4, USP15, MALL, IGF2BP1, CNTRL, KCTD16, SYNJ2, FZD8, BTAF1, GNAI3, HMHB1, GNAL, HLX, MEGF9, PLOD2, STX7, SCYL2, WDR75, ENC1, CDH9, CDKL4, PDLIM5, DCLK3, MYH15, FILIP1, DBF4, SCAF8, CYP26C1, TFEC, TAF4B, DDAH1, TFG, JAG1, CCDC88A, DAZL, STRN, FOXA1, PIEZO2, SWAP70, KIF14, KPNA4, TMEM212, CFAP20DC, LNP1, PPP1R17, EIF3E, DPY19L2, SLC36A4, QPCT, TRMT5, PALS1, USP13, UGP2, SNRNP48, HERC3, HDIP1, APBB1IP, AKAP6, LSAMP, DYRK1A, SIX1, NDNF, TNKS2, FCHO2, ALG10, KCNMA1, GRAMD2B, CDH11, TRPS1, SERPINF1, LY75-CD302, ELAPOR2, GIMD1, BRINP2, IFT80, ISL2, OSBPL8, MAP3K4, CNOT2, OIT3, RASGRF2, FOXN2, PLA2G4A, CYSLTR2, BCHE, ZNF608, RXFP1, CENPO, MRE11, REEP1, NTNG1, PTGIS, HMBOX1, AP2B1, PYDC2, TBX18, ANXA1, TLR5, VGLL3, COL6A2, ERGIC3, GAB1, CLK1, HMGCR, FBXL7, TASP1, KCNS2, GNAT3, COL1A2, CREB1, LPCAT2, ALG10B, GOLPH3L, AP3B1, FILIP1L, KITLG, SUCLG2, MMADHC, SSR3, CLTC, KCNIP2, ZC3H15, TMEM64, DYRK2, LCORL, REST, SYNPO2, SLFN11, TNFRSF11B, CEP350, MPZL1, SOD2, SMU1, STRADB, ADAM28, PTPRR, PTGER4, GLRX, OR2AE1, GFPT1, ZNF780B, ZBTB17, SRFBP1, MTFR2, MMAA, ASAP1, CAAP1, ARHGAP5, RNF150, EEF1E1, CLDN1, BBS5, KLHL20, CELF1, HECW2, CRADD, EBLN1, PTHLH, AACS, DNAH7, TMEM165, BCAP29, PCM1, MANBA, BARD1, FECH, CPEB2, NCOA6, KIT, CMC1, PHF14, MAP3K20, DCN, ARID5B, MFSD1, PARD3B, ERLIN1, HECA, CWC22, PDE3A, ZNF462, CSTF2T, TMX4, GPBP1L1, NRP1, EPHA3, BTRC, NEIL3, PCMTD1, SASH1, PAPPA, EXOC4, NAMPT, LUZP2, CXCL1, ECT2, TMEM135, APBA1, LVRN, HEATR5A, SAMD3, TIA1, ANKRD36, EDIL3, BTBD9, FAM227B, FGB, GOPC, ALPK1, REPS1, SPAG17, PCDH18, GPR176, GLIPR1L2, RFX7, MLLT3, DCAF5, CEP20, CBLL1, HIBADH, MAP4K3, NFAT5, ZIC1, UTP15, HSPA4L, ST8SIA6, ACSL6, H2BC11, UBE2H, PUM3, G2E3, MBP, ASAP2, CAB39L, TBC1D12, ZNF280D, PKIA, PLAG1, TRIB2, VPS37A, NEDD4L, CSTPP1, SNX7, ITGA8, TLR2, SH3GLB1, SPTSSB, BANK1, PDSS2, ABHD5, ACYP2, LDB2, TEAD1, DLG2, DUSP10, NCAM2, STIM2, CLDN14, SETD5, ICE2, ZC3H6, PSD3, ROCK1, CCBE1, SOCS6, RAB7A, CXXC5, DPYS, VRK1, BBS9, MORC3, DIO2, SYT4, ZNF420, CDH20, NDE1, TAS2R19, CCDC34, GPATCH4, HDHD2, ADAMTS6, FBXL5, PELI2, REV1, SRBD1, ATP8B1, COX7A2, UFM1, TBPL2, API5, CLMP, CATSPERT, FAM133B, NR2E3, TMEM87A, CDKN3, SNRPE, PPIP5K2, TTLL7, DMRTA1, RPS23, XPOT, THUMPD2, AREG, RELL1, LIMS1, DPP8, FBXO30, NCOA3, RNF182, CRCP, MARK3, ABRA, GASK1B, TULP4, KPNA5, TIGD2, TEF, AP1S2, ACTR3, RFC3, ERRFI1, TRMT9B, TMEM200A, PPP4R1, CEP128, RDX, ATP9A, SPCS3, SESTD1, CABCOCO1, OR8D1, ATG16L2, TSPAN5, PHOX2A, HTR2A, ANGPTL5, ZNF148, ZNF266, PRDM1, TYR, KIFAP3, TEK, CCDC171, IKZF2, MDFIC, SAMD9, CTTNBP2NL, ADAMTS2, TTC28, SPG11, GHSR, ABHD13, ARMH3, ZNHIT6, GPR15, BRINP3, FMN1, NTN4, HSF2, TM4SF18, PCSK1, MRPL13, TPM1, SCP2, UGT8, DACT1, SYT1, SCHIP1, ZNF207, WWTR1, AAK1, ANKRD30A, FANCM, CTAGE1, RNF138, TMEM184C, MAML3, FAM171A1, FEZF2, RHOBTB1, COG3, FAT4, TRIM48, SPTAN1, ETV3L, CHD1, TINAG, ZHX2, EEA1, WDR7, PTGS2, ZC3H13, LRRC34, LRRC15, RBPJ, HEATR6, EHHADH, COQ8A, TDRD7, ACD, RAPGEF2, SH3GL2, IL18R1, RLBP1, SEMA3D, XPO6, ZAR1, ZMYND11, PIK3C2G, COL17A1, TMTC3, NIT2, PRDM8, CAND1, TNP1, KLF14, MYSM1, CWH43, VPS4B, MAP7, C6orf15, STX17, PDS5A, RNF145, MC4R, CAMSAP2, NOCT, CEP152, FKTN, PPP1R12A, HEPACAM2, SLC16A7, SLC25A51, RETNLB, NR5A2, COMMD3, EMC2, PARD6B, INSL4, CDH2, GPR75, ELL2, PAM, CORO2B, SHLD2, DUSP6, ASCC3, LLPH, MAPKAP1, TMEM185B, XRN1, ZBTB8A, AGTR1, TTC39B, CDC40, FIGNL2, LYPLAL1, GUCY1A2, PTK2, RNF114, ERBB4, PLAAT3, TNFSF10, DKK1, CUL2, OXR1, RSBN1, PPP3CA, C18orf63, ADGRL3, PPP2R2A, MEX3C, GBE1, FBXO48, SOS1, SLIT2, VTA1, DESI2, MB21D2, LIPJ, RGS4, FERD3L, FBLN5, NDUFC1, PALMD, WNT11, LACC1, POC5, BNC1, AGR3, PTCHD4, AGFG1, RANBP3L, NAB1, KHDC4, NDST4, CTHRC1, CCDC91, ZNF644, JUN, PLSCR5, RICTOR, CDC42EP3, PTP4A2, AHR, HGF, KIF2B, GNAI1, PHKG2, GTF2A2, S100A10, KDELR2, GALNT7, INTU, GAS7, SF3B1, WASF2, NIBAN1, RBMS2, CYB5R4, SVIL, PRKAA2, DHODH, IGF2BP3, POU2AF2, TACR1, OSBPL3, FAABTP, YIPF5, HMCN1, TRAK2, STC1, CAV2, SLC26A7, UVRAG, INTS6, NR2F2, EPC1, KLRC1, NT5C1B, ERMP1, CLINT1, DNASE2B, EPGN, EFEMP1, WDR36, SLC38A1, RB1, PXN, PABPC4L, NBEA, TACC1, THPO, CCDC82, RPL31, FLRT2, PDS5B, CDK6, UACA, CEP126, PPP4R3B, PPIAL4G, AGTPBP1, DGKB, ZBTB2, WDR19, KLRC4, TOP2B, TUBE1, RGS13, NFIB, HIVEP3, CTNNA3, SDHB, TLK2, PLCL2, SKAP1, PXDN, UST, RND3, ENPP1, NCOR1, CFAP300, GKN1, PTN, OR5B17, MAL2, ARL6IP6, UTRN, FAM3C, NUBPL, CALM2, KCNIP4, ATP6V1A, JRKL, CYFIP1, DPH6, MYEF2, U2SURP, NEK7, SERPINB11, MEGF10, REEP3, MAML2, ECHDC1, PDE4D, BIRC3, TRPC4, CAMKMT, GPR85, FZD4, MMUT, PPFIBP1, FBXW7, ACSL4, FTCDNL1, CCDC43, IWS1, STPG1, SMIM15, IRAK1BP1, PPA2, IPMK, RAP2A, CASP12, ELF1, SRGAP2B, VANGL1, PBX3, CDC37L1, FZD1, LRPPRC, IKZF3, PHTF2, IQCJ, CD47, CLNS1A, FGF7, STAG1, MBL2, DKK3, MOXD1, USP28, TUSC3, RWDD3, KLHL29, RBBP8, ABCC4, NF1, LMBRD1, ZFP64, HNRNPR, SLC25A21
Column: mmc2.xls-HG_inter-no_WT_union_homer_anno-Gene_Name

Genes (1635): PANX1, USP44, INSC, CPNE4, CDK6, AFG1L, WARS2, PAMR1, F3, RCAN1, DCLK3, STPG4, COL5A1, SRFBP1, SORT1, TNIP3, NBAS, MFGE8, TFB1M, RFX8, EPHA4, CREBL2, NPAS2, SMAD7, YBX1, RSU1, CAV1, FBN2, GFPT1, KRTAP2-4, SLC16A7, GOLIM4, PRRX1, IGFBP3, WDFY2, CD44, PCDHGC5, ZNF385D, TBX3, TBX15, PTP4A2, CNST, INTS14, FGF1, RNF6, RPTOR, EVC, GPC6, ZFP36L2, SLC7A14, CEBPD, ASXL1, AHI1, EXOSC8, LRRFIP2, IER3, ADAMTS2, SGIP1, RIBC2, BIRC2, HSF2BP, SLC5A12, GNAL, PAM, PRPF40A, UBR1, NFKB1, LNPK, H2AC20, TARS2, SLC33A1, LAMA1, ACTR3, SMIM14, ACYP2, ANXA4, ZNF438, MICU3, H3C8, ENPP2, RND3, BICRAL, JADE1, WDR74, ASB5, NUBP1, REP15, PDCD1LG2, SLC7A1, DYRK1A, GHITM, TMEM200A, FJX1, GPM6A, MMADHC, PLN, SEC22B, GABBR2, SFRP1, IPO5, CSGALNACT1, HAAO, HEG1, PADI1, CCDC34, ATP23, PRKDC, EPC1, PTGES3, PPID, PRCP, COL12A1, TSPAN18, ENO1, HEMK2, DDX39B, NRIP1, PRKCA, KLF6, LRRC8D, SFSWAP, LOX, DAP, HIVEP2, BNC2, APCDD1, ZNF292, CAND1, SEC24D, ZBED5, COL6A2, RPS7, PEG10, TCF4, ATF1, GCNT4, LIMS1, CTDSPL2, PUM1, WBP4, DRG1, ACTBL2, SNX6, SHB, BTRC, NAV1, PRKG1, SMAD3, TLE4, PITRM1, RGS1, CZIB, RGS3, PIGN, GOLGA6A, H4C12, TMX3, RSRC1, ITGA2, SLC38A2, CLIC5, HOXC6, ZFP36, FAM241A, PEX2, FMC1-LUC7L2, TNS3, ALDH1A3, ZC3H6, SPHK1, FOXL1, LAMA3, RPL10, SRGAP2B, ITGA1, CUBN, ABCC9, POU5F1B, CTDSP1, NTN4, CUL5, GTF3C6, RGMB, SYTL2, MBP, CCDC85A, FBXO33, FGF5, PIP4K2A, ADAMTSL1, CDK17, CD180, ELF1, FIG4, EML6, CDC25B, TRAM2, LLPH, MFAP1, KLHL21, DIPK2B, PDE4D, FLNB, ASAP2, STC2, PXDN, GADD45B, CENPN, TAS2R1, AFF3, FMN2, PTPRQ, WWC1, H2BC12, HOXC4, CLEC14A, CRIM1, PHF19, KLF12, CDK5RAP2, OPTC, ARHGAP11B, ATP8B1, CLDN12, FEZ2, TRIM34, GART, KRTAP4-8, IL37, DUS1L, CDH20, NECTIN3, AHR, ANKRD30A, ANAPC7, MLPH, EGFL6, POU2F2, ADK, IFIT3, COLEC12, STS, RASSF10, EDN1, RAP1B, CREB3L2, CDKN2C, CD109, IL21, H2AC14, KAZN, LSP1, CAPN2, TMEM222, KCTD20, TXNDC15, DNAJB12, NKX2-6, SH3BP5L, CASS4, KCNS2, ALCAM, EGFR, KCNA4, POTEA, KRTAP4-9, HECTD2, NSMCE3, BRWD1, INSYN2B, TM4SF18, SDC2, DNAJB4, RMDN2, MET, H4C5, BTBD3, BRCA2, KIF23, SEMA3C, CBLN3, CYP11A1, COPRS, NAA20, C1QTNF6, GOLM2, NDUFS1, RAI14, NCKAP5, PSG1, PPP2R3A, NACA, P2RY6, ORMDL1, NRDC, SAMD12, ASAP1, PSG8, ZBTB18, CYTH3, BFSP1, GPX4, TNRC6A, TFAP2C, CFAP20DC, TBC1D2, COA5, ATOX1, WASL, DDIT4, PSG7, TNP1, C2CD5, DCLK2, PIGV, KCTD4, ZFAT, TPP2, H4C11, CWC27, PGM1, FEZF2, DDR1, RPLP1, MYL12B, APBB2, LYST, H4C3, KRTAP4-7, NTM, MDM4, EMILIN2, TNFSF18, UTRN, SNRNP48, ZBTB17, ZMIZ2, MRPL33, SPRED1, PHF20L1, GAP43, ETNK1, PLAT, DGCR6, SP1, HIBADH, LIMA1, RAB32, APBB1IP, AGO2, BCKDHB, ERI1, ELP4, HSF2, RALA, ATP1B1, H1-5, MYC, CPQ, SH3RF1, DEPDC1, FAM184A, TPM1, SPRY2, FKBP10, ZNF688, ARHGAP29, S100G, TMEM17, GPRC5A, DCT, FOSL1, RPN1, MOK, ZNF143, ACTL7B, SDCCAG8, ASPHD2, DRC8, FBLN7, GPR19, AGA, RASGRP3, FSTL1, PCBP1, MTFR2, FZD8, ITGB1, ESCO1, PGGT1B, CLTC, MYO1B, MAML3, LMNB2, BCL10, DUSP1, PLEKHF1, TAF13, TWF1, CYTIP, DAB2, WNT2B, CDCP1, CDK12, ZNF469, PDE1C, CFAP36, CDK15, EIF2D, ANGPT1, PJA2, KIF26B, PREP, ZBTB25, FAM133B, C6, AKAP12, NUP214, HES1, GOLGA5, CRY1, RAPGEF2, NLK, ABCA1, ETHE1, PSG9, PIP5K1A, CHD2, HTR2B, CYP11B2, FBXO48, OTOL1, NR5A2, CDH13, RBM26, MGME1, VPS35L, SELENOK, CSNK1A1, AHNAK2, UBE2V2, TUT7, MKLN1, KCNQ5, SLC44A1, TOP2B, TRIB1, GNAI1, GARIN2, ZNF74, ARL14EP, XBP1, YIPF5, ARSJ, KCNJ8, HERC4, SUSD1, LGMN, C2orf69, MTAP, H4C13, SERP2, ABI3BP, ZNF716, PSMB2, NT5E, CXCL2, EBLN2, ANK3, KCNK2, VPS13C, DNAH6, STEAP1, OCIAD1, FLT1, SERPINB6, CUL4B, DCLK1, MGAT5, SUGT1, CLIP2, CDCA7L, STAG2, ARHGAP11A, SEMA3D, CEBPB, SPTBN1, EIF3F, ALG14, MMP16, PPP4R3A, NSUN3, REEP3, KICS2, MEX3B, KRR1, TOP1, APIP, VPS4B, ARID1A, KLF7, MARCKS, RNF152, NGF, CCN6, SLC20A2, MCHR2, CHCHD5, WDR81, PPP1R10, DCBLD2, ANO6, FNDC3B, TGFBR1, SEC31A, PTGFR, CLMP, NLGN1, ANK1, VCL, MMP13, ABHD17C, RASAL2, CITED4, WNT5A, SCN1A, LDB3, OPCML, FBXW4, ITGA5, GDNF, HIF1A, IRX3, GJA1, NFYC, PKIG, AXDND1, ATG10, CDC50B, POLD3, ASAH2B, LHFPL2, SOD3, PLSCR5, ANXA2, TRPS1, PPP4R2, MCM5, ATG5, LAMA4, IER5, TEX14, GTF2I, GP5, MED30, IRF2BP2, NEDD4L, ROCK1, CRADD, OR10V1, SEC14L1, RPL30, KDM3A, ZNF708, GTPBP4, PDCD6IP, ZNF280D, HDAC2, YAP1, RUFY3, PFDN1, CYREN, NDUFA12, TAS2R60, HNRNPH3, HNRNPR, SCFD2, PDGFRA, QTMAN, SLC8A1, METTL4, EIF4B, GORAB, CXCL8, PTPRC, SEMA5A, BCL6, SPRED2, RICTOR, MTCH1, LPP, SKIDA1, GPSM3, MCL1, BAZ2B, ZSWIM2, RAD51B, DDX10, ESYT2, CHRNA1, LRRC49, NEK6, CAMK2D, FOSL2, DNAH5, ZNF281, THBS2, ZRANB2, OXR1, PTPRU, H3C3, MAFK, HTR1B, SUCLG2, PMAIP1, CXCL12, SH3BP4, CITED2, STIL, MTMR2, MRPL39, C1orf87, CALM2, LDHAL6B, WSB1, SERPINE1, RUNX1, VTA1, ATAD1, GLIPR1, ABL2, AP4E1, OR6Q1, KCNJ15, KRT23, PODXL, MYLK, LPAR1, TFPI, USP47, NAF1, SLC35B4, TGFBR2, RMDN1, MEF2D, DDX54, NAV3, RPS18, FOXP1, RRM1, BLK, SLC30A7, STAG1, PPARD, PCSK1, MGLL, COL4A2, ARHGDIA, ELP2, LIG3, GSG1, PUS7L, CDH17, CSF1, MAGOHB, ADAMTS14, UGCG, FEM1C, NFIC, CCNT1, NPC1, CAV2, MCTS1, VGLL4, MED27, METRNL, CD59, XDH, FUBP1, ATG2A, FYCO1, CHAC1, PRKD1, CCAR1, OR5B3, RTKN2, TMEM267, SUN1, NMT2, HOXC5, SLC39A10, GNA14, DDX47, PHF3, AP3B1, DARS1, CFLAR, DGKI, HS6ST1, CFAP210, PTPRG, C11orf91, ZHX2, SNAI2, SMG9, KRT80, IFIT2, ZBTB38, C6orf62, NR2F2, MYPN, HDAC9, TBX2, DNAJB6, SLIT2, RHBDD1, SLFN5, AKR1E2, DOCK9, SNRNP35, RAP2B, THSD4, FBXO5, PRPF18, MRPS24, CCDC171, EBF2, CUX1, DAPK3, SPP2, BTBD10, RTF2, PTEN, EVA1A, DDX50, RAD23B, CDKN1B, RAB5A, ARPC2, FGFBP1, CCNL1, CIDEA, TPRG1, TMEM212, MORF4L2, VPS37C, PIEZO2, ERMN, MYF6, MTHFD1L, RMI1, DDX3X, MMP14, ARHGAP24, RRAS2, EPAS1, GCOM1, TYW1, SF3A3, GOLPH3, ECT2, NME7, UCK2, CABLES1, LRRC17, ALKBH3, STOM, SOCS5, MYO10, CPA1, ARHGAP35, SSR3, SLC38A6, MUC13, PTGES, SNTB1, IL4R, SLC35B3, MTCL1, DOCK10, PCID2, LAMC2, WDR75, ARHGEF28, GABPB2, GADD45A, WEE1, RNF169, CR2, SLC26A5, H4C2, HAS2, ATP5F1A, NDST1, PTAR1, GIT2, PDHB, FOXD1, SMURF2, ADRA1D, PSG11, KLHDC4, EN1, EML1, INO80D, KCNMA1, CROCC, TARS1, INTS12, WWTR1, CCDC80, DPP9, PDZRN3, SGK1, FKBP3, GRIN2A, LOXL4, MUSK, CARTPT, PRIM2, NMNAT2, PICALM, THAP1, CCDC190, FOXN3, RPS15A, LRTM1, JCAD, H3C4, FHL2, DUSP6, RFPL4B, VANGL1, CREB1, COL5A2, TIMELESS, TES, BARD1, SCAF4, SNRPE, ZNF532, CHMP1B, ANAPC15, DGUOK, SNX9, PIM1, HLX, LRIG3, SHOC1, ZBTB4, OSR2, VEGFC, SPIN4, COPS8, SF3B3, MECOM, GDPD4, CLDN1, NDRG1, ADGRL4, KIAA2013, PLSCR4, ZSWIM4, IER2, NRG1, FMN1, TMEM165, C12orf60, SPP1, DDX6, ENPEP, ALG10, ATP2A2, STXBP5, PLOD2, CYBRD1, ADCY10, PRG4, LURAP1L, NEK9, AP3M1, CLINT1, BTD, ENAH, C11orf87, ANXA5, ANKRD35, EPG5, IL15, BOLA3, CWC25, RBMS3, ARHGAP18, SIGLEC15, HEXIM2, ABHD5, NUAK2, KIF18A, ZNF318, FGF2, ADRB2, GLTP, LYZL1, CBLL1, C11orf58, SRRM2, ZFHX4, MYO1E, CDC42EP3, ASB1, AMOTL1, ELK3, METTL2B, CALM1, PSD3, CCN4, UACA, XPA, H4C1, SNX7, CLIC4, ADTRP, RERE, THOC1, TM4SF1, ERCC6, TMEM217, VMP1, NUDT12, BCAR3, RIMS1, POLR3B, NIBAN2, SNTG1, PHLDB2, IL7R, SIPA1L3, DDX17, ARF6, TRAF3IP2, TNRC18, USP20, PRELID2, CLDN16, TAX1BP1, MOCS2, TMEM270, VXN, BCL2L1, KIF13A, JMJD1C, LARP6, MAP7, TPBG, PRSS23, SLC25A46, SLC43A3, RXFP2, SNX5, PGRMC2, AXL, CALD1, VIM, PLD1, RIC1, SAMD9, KRT81, RAB23, TRIM55, SENP6, AKT3, SOX9, GYG1, LAYN, CCNI, KCNJ16, SPDL1, CD36, TGFBI, UAP1, TRIM56, PPP1R18, ATPSCKMT, RPS6KA2, C12orf75, H1-2, POSTN, HTR1D, TRDMT1, CGGBP1, ESRRG, SLC27A1, EXOC6B, TSPAN2, AQP9, MRPS10, BCL11A, PHLDA1, DUSP7, CDH11, CDKAL1, H4C6, STK17B, PXDNL, ASB7, KIAA0319L, SRGAP1, INTU, CLN8, AFAP1, ISY1, CAPZA1, TXNRD2, ERCC2, CTSB, KCNU1, ERGIC1, RPL10L, ASPH, JUN, RPL15, KRT39, DLGAP1, ZZZ3, TEAD1, PDE4DIP, RUSC2, EED, HIPK3, ACTN4, RASA2, PCDH10, DNAJC15, PMFBP1, TBC1D1, NUCKS1, C6orf132, VAPA, CEP112, TRIB2, DOP1B, NHLRC2, HOMER1, VAT1L, PSAT1, LYRM1, PCDH18, THAP5, AZIN1, MYL12A, MPP4, MARK3, S1PR1, ADGRL3, GRAMD2B, POLQ, ANKRD10, PDE4B, KCNE4, VPS53, SLC4A3, NREP, SLC7A11, GANC, FBXO28, TRIM59, CORO1C, RTN4, DOCK5, CCNC, ZNF302, TM4SF4, PTMA, H2BC17, SLC1A7, MPC2, MTMR9, ACTL8, DKK1, HMGA2, POLM, TMTC3, RPS11, BHLHE40, DORIP1, DTWD1, RACK1, CSTF1, EWSR1, CD83, HNRNPF, MRPL1, CCDC14, IPMK, CCDC25, CPED1, ARMC9, PRUNE2, FBN1, IGF2BP2, TCIM, CTLA4, TRMT9B, PRKAA2, FKBP1A, ZNF335, ATP10D, PTPN14, GIPC1, MBNL2, COLEC10, TMEM131L, ZC3H4, CEP63, IGF1, RBPJ, MSANTD4, THBS1, COL1A1, GRAMD1B, MTHFD2L, MROH9, TSPAN5, HLCS, POMP, SLC25A26, TWIST1, ADAR, AURKA, KLC1, RAD18, ZNF644, AP5S1, ADH1C, MMUT, EXT1, KCNG1, ETAA1, ADAT2, SNX29, LHFPL1, PBLD, VGLL3, DKK3, PTGER4, MRPL48, NNMT, MEIS1, KRT34, AP5Z1, FILIP1L, ZNF518A, WWC2, ZSCAN26, ANKRD28, APOLD1, TPTE, GALNT15, ATP6V0E1, LIPF, HNRNPA2B1, BBS10, TP53I11, ADM, FOLR3, ANKRD50, MICAL2, SMARCAD1, BZW1, SMAD4, STARD13, ATF7IP, ITGB6, LARS2, ZC3H11A, RASSF6, PBX3, TMSB10, MMAA, UBE2E3, SKAP1, IRAK1BP1, KPNA4, TSC1, BNC1, ARNT2, SERPINB7, TENT5A, TM2D3, COL3A1, MEAK7, DERA, PHC2, LIF, SAMD4A, ETV1, VCP, ATP5MC2, ENSA, NMI, CPEB4, GLIPR2, SLC3A2, CHSY1, ABRA, DDX60L, FLRT2, ST8SIA6, CCND1, SYNPO, UGP2, LAMB1, SECISBP2L, NAV2, SNAI1, NABP1, ITGBL1, HYCC1, IL12A, RAB3B, PDE7B, KCNS1, INPP4B, ABL1, NSMAF, KIRREL1, DSEL, HDAC7, ARHGAP12, HOXB2, DTL, FBXL5, MEDAG, MYOF, BEND6, RPL22L1, ETF1, PDGFC, UBASH3B, ATP6V1G3, MORF4L1, MYEOV, RNASEL, ZNF76, NAALADL2, BST1, MSR1, RUNX1T1, SACK1C, STK4, OR51B6, NEGR1, GTF2A1, MYBL1, KRTAP2-3, PRKAG2, GTF2H1, SREK1, EBF1, H1-3, JARID2, HSPA8, ADGRL2, SSH1, DNAJC13, MRPL3, GRIA1, PRDM1, MAP3K20, ERBIN, GTF3C3, H1-4, SATB2, LGALS3, TPD52L1, RBM39, PTP4A1, CKAP2L, ZFP36L1, DKK2, RIPK2, THUMPD3, SIM1, AK5, RIMOC1, MRPL36, DUSP10, ZNF675, PALM2AKAP2, SPOCK1, EIF1B, GMPR, DOCK2, VRK2, C11orf71, COPZ1, CHD1, GBE1, SCAND1, ME3, HOXB1, CCN1, COL1A2, DPYSL3, ABCC12, HMHB1, SIRT4, SPATA31C2, PTPRO, ELL2, SUCNR1, NUF2, LRRC41, CNIH3, RPS14, CDKN2B, CSF3, RIOK2, ABCC2, PGS1, NSL1, TMEM64, TGIF1, NLRC5, BMPER, KRT20, FABP6, RIN3, INHBA, TRABD2A, COPS2, COQ2, RPL37, ZNF121, PRNP, FRMD4A, IRS1, CTNND1, TRIO, RLIG1, TANK, FIBIN, SPRY4, CABCOCO1, H2AC11, E2F3, LY6K, EDEM3, DLC1, FOXF2, FNDC3A, OR4C46, ESD, DUT, IRS4, GSDMC, NF2, RUNX2, MTX2, ZNF23, EPHA2, ANP32E, ARHGAP17, SNRPC, PNN, LTBP1, NRP1, DPYSL2, FRMD6, DECR1, DHCR24, HFM1, TENM2, RBM7, SERTAD2, DR1, BRD2, TMEM144, LIG4, ZKSCAN4, GNA12, MEIS2, TNFRSF11B, CHCHD2, IL6, NMBR, COPB1, EPHX3, POT1, PPFIBP1, CAPN13, SEC16B, CLEC3B, OLFML2B, GNG11, RELCH, CXCL6, STK17A, TMEM158, CDH8, ERCC1, SLC4A7, TNFRSF12A, C2CD2, MAP2K6, GIPC2, UFC1, GPR135, PRR14, AVL9, NR3C1, TSPAN4, MBNL1, METTL15, TMEM135, PSG5, PTX3, RPGRIP1L, TMC1, SRRT, CPM, RASA3, SUGCT, FN1, CDH2, SPARC, USP40, PSG2, FST, SEMA3A, CENPC, TMEM170B, LDHB, NEMF, KCNIP3, TTPAL, PPP1R12A, SPATS2L, TBC1D19, SAMTOR, RIN2, DCBLD1, LUZP2, HIPK2, OLFM2, DLX2, PABPC1, SLC44A3, GPX8, GLIS3, LACTB, MYOZ2, H1-1, CAP1, KCTD10, BTBD19, ZNF460, LPXN, GOLGA4, CLCF1, PLAU, CD274, TMEM43, PALMD, SLC9A7, LRRC14B, STAT1, CREB3L1, TPM4, RASSF8, YWHAQ, PIGB, CCN2, INVS, BCAP29, CWC22, AGBL3, AKAP13, PRR16, RORA, ACBD5, COL6A3, DENND3, ZNF562, TWIST2, ACTA2, RPS8, MOCOS, EIF3D, PPP2R3C, RCN1, SIPA1L1, LAMC1, TNFRSF1B, ALK, TOR1AIP1, CFAP299, SLC16A1, INHBC, EXOSC9, PTPRB, DOK1, NT5C1B, CTXN3, TAGLN2, NEU1, PLCB1, CHMP6, NEK7, CDC27, UBE3D, LEPROT, PPIF, MB21D2, GREM1, TSPAN3, USP49, TRMT1L, WIPF1, CCDC71L, ARL4C, TCF12, CYB5D2, OXA1L, H2AC16, MPDU1, STXBP6, BAALC, TTC23, SGCE, S100A2, KBTBD3, CCDC9B, FBXO30, SCHIP1, RASL11B, METTL27, CIT, ZHX3, C4orf51, MYH9, EMB, PLAC1, TNFSF8, ANKFN1, GEN1, FOXI1, CD164, SUSD2, CBLB, SLC3A1, ZIC1, HEATR6, VCAN, SORL1, CDIN1, SYNPO2, ALPK2, DLG1, COL8A1, UNC5CL, TMA16, NFE2L2, C1D, ADAMTS6, HSD17B12, ADGRG6, ANKRD33B, SLA, VAMP3, NLRP10, PSG3, TAOK3, MSRB3, MYRIP, SASH1, BMAL1, ARAP2, SMC2, CD226, NFATC2, DST, ZBTB20, NFX1, WFDC3, CSDE1, NUP153, SOWAHB, SMARCD2, SH2D5, ZBED11, XRN2, GALNT6, NOTCH2, TMEM184B, GALNT5, ARHGAP42, TTC32, CCR7, ETS1, DPF3, ERRFI1, UBE2H, LMO7, PDLIM5, ADAM9, ABHD10, TMEM72, SPCS3, LATS2, CSRP1, NUP58, HS3ST3A1, MCFD2, ZMYND8, VPS29, YWHAE, ARF4, KITLG, CHIC2, BBS12, CCBE1, ZNF622, PRPSAP1, KRT8, NID1, HGF, ACCS, MME, CDC42EP4, COPS4, ESCO2, C11orf65, ZNF217, AMOTL2
Column: mmc3.xlsx-Table_5-Gene_Name

Paper: PMC4248721 (part 5 of 5)
